Paper: PMC6437060
Gene lists read by software from the paper's tables and supplementary files (Rummagene). Names were converted to human gene symbols, whatever the organism studied; row order is not kept.

Column: mBio.02869-18-st002.xlsx-Sequences_by_Ord_wShippingRack-Unnamed_4
Genes (7): DTNB, SGCB, SGCD, SGCE, SNTB1, SNTB2, UTRN
